Gene lists read by software from the paper's tables and supplementary files (Rummagene). Names were converted to human gene symbols, whatever the organism studied; row order is not kept.

Genes (10): FXYD7, HCFC1R1, CD99L2, ANXA4, SLC22A15, TOR1B, PRDX2, TP53, RPL22, HDAC3
Column: cancers-14-03562.nxml--Unnamed_3
Caption: high specificity of over 80% for discriminating high-risk from low-risk IPMN, except for PRDX2 (**Table 2**)  Calculation of specificity and sensitivity for the 14 marker antigens for making a distinction between IPMN-LR and IPMN-HR. On the left, markers with high specificity for IPMN-LR. On the right, markers with high specificity for IPMN-HR are listed. Specificity values above 90% are highlighted in bold writingAntigenCD99L2RPL22HCFC1R1ANXA4FXYD7HDAC3TP53TOR1BSLC22A15PRDX2

Paper: PMC9332220
